Paper: PMC11903799
Gene lists read by software from the paper's tables and supplementary files (Rummagene). Names were converted to human gene symbols, whatever the organism studied; row order is not kept.

Column: main.nxml-Table_1-Patient_ID; mmc1.pdf-2-ABCA4_A; mmc2.pdf-14-ABCA4_A
Genes (5): USH2A PDE6A RHO BEST1 PDE6C

Column: main.nxml-Table_1-Gene; mmc1.pdf-1-Unnamed_1; mmc2.pdf-13-Unnamed_1
Genes (6): PDE6C RHO USH2A BEST1 ABCA4 PDE6A
